Paper: PMC11064289
Source: Rummagene, which extracts columns of genes from supplementary tables. Genes are given as human symbols even where the study used another organism, and not in the table's order.

Column: 12967_2024_5140_MOESM1_ESM.pdf-0-0
Genes (10): ADGRL2, ASH1L, CD79B, CDKN2A, CREBBP, DTX1, H2BC7, MYD88, PIM1, TP53

Column: 12967_2024_5140_MOESM10_ESM.pdf-0-SUN1
Genes (31): ADAP1, C2CD4C, CHLSN, CIMAP1D, COX19, CYP2W1, ELFN1, GET4, GPER1, GPR146, INTS1, MAD1L1, MADCAM1, MAFK, MICALL2, MIER2, MRM2, MTMR11, NUDT1, PDGFA, PLEKHO1, PRKAR1B, PSMG3, SF3B4, SHC2, SNX8, SPMAP2, TMEM184A, UNCX, VPS45, ZFAND2A

Column: 12967_2024_5140_MOESM12_ESM.xlsx-Table_S4-Unnamed_12
Genes (1117): A4GALT, AADAT, ABCA12, ABCA13, ABCA8, ABCC12, ABCC5, ABCD2, ABCG4, ABL1, ABLIM1, ACAA1, ACAN, ACHE, ACKR3, ACP4, ACSM2A, ACSM3, ACSM4, ACTB, ACTG1, ACTL7B, ACTMAP, ADAMTS19, ADAMTS5, ADARB2, ADAT2, ADCY1, ADCY2, ADD1, ADGRA1, ADGRF1, ADGRF5, ADGRL1, ADGRL2, ADPRS, ADRA2B, AGBL1, AHRR, AKAP3, ALDH1B1, ALDH4A1, ALG2, ALLC, ANGPT2, ANO9, ANP32E, ANTXRL, AP1G2, AP3B2, AP3D1, AP5B1, APBA1, APLP2, APOB, APP, ARAF, ARAP1, ARFGEF3, ARHGAP31, ARHGAP33, ARHGAP45, ARHGDIG, ARHGEF19, ARHGEF4, ARID3A, ARID5B, ARL14, ARPP21, ARRDC3, ARSD, ASH1L, ASIC5, ASL, ATAD3B, ATF1, ATP13A3, ATP6V0A4, ATP6V1C2, ATXN1, ATXN7, ATXN7L1, AVIL, AZU1, B2M, B3GNT9, BABAM2, BARHL1, BAZ1B, BCAN, BCAS2, BCL11B, BCL2, BCR, BICRA, BLM, BNC1, BOC, BRAT1, BRD4, BRI3, BRINP2, BRME1, BRPF1, BSN, BSND, BTBD19, BTG1, BTG2, C10orf71, C11orf96, C14orf119, C17orf113, C1QC, C1RL, C1orf198, C22orf15, CA13, CA5A, CAB39L, CACNA1A, CACNA1B, CACNA1D, CACNA1H, CACNA1I, CAD, CALB2, CALCRL, CAMK2A, CAMSAP3, CAPN10, CAPN13, CAPN3, CARD11, CASS4, CAV3, CC2D1A, CCDC24, CCDC61, CCDC74B, CCDC89, CCN3, CCND1, CCND3, CCT8L2, CD2BP2, CD3G, CD58, CD70, CD79B, CDC25B, CDC42EP5, CDH10, CDH20, CDKN1B, CDKN2A, CDRT4, CDS1, CELF4, CELSR3, CEP131, CEP162, CEP170B, CEP97, CES1, CFAP45, CFAP91, CHAC1, CHAMP1, CHCHD5, CHCHD6, CHD7, CHLSN, CHST5, CHST8, CILP2, CIMIP6, CISH, CLCN2, CLPTM1, CLRN2, CLUH, CNKSR1, CNKSR2, CNP, CNTN2, CNTNAP3, CNTNAP5, CNTROB, COL13A1, COL1A1, COL20A1, COL22A1, COL27A1, COL3A1, COL4A1, COL4A4, COL5A1, COL5A2, COL6A6, COL7A1, COMP, CORO2A, CPAP, CRB2, CREBBP, CROCC, CRPPA, CRYAA, CRYBG2, CRYBG3, CSAD, CSMD2, CSNK1A1, CSNK2A1, CTAGE1, CTBP1, CTNNA1, CTNND1, CUEDC1, CUX1, CXCL1, CXCL6, CXCR4, CYB5R3, CYP1A2, CYP2A7, CYP2E1, CYP2S1, CYP4F11, CYP4F12, DAB1, DAB2IP, DBNDD2, DBX1, DCAF11, DCAF12L1, DCP1A, DCXR, DDC, DDR1, DDR2, DENND2B, DENND4C, DGKA, DGKB, DGKQ, DHFR2, DHX40, DIP2C, DLGAP3, DLX1, DMAC2, DMBT1, DMRTA1, DMRTC2, DMXL2, DNAAF5, DNAH17, DNAH2, DNAH7, DNAH9, DNAI7, DNAJB7, DNAJC7, DOCK1, DPAGT1, DPEP3, DPF3, DPP6, DRD1, DSCAML1, DSG2, DST, DTX1, DUSP1, DUSP2, DUSP8, DYNC1H1, DYNC2H1, DYSF, ECHDC2, EDAR, EDARADD, EDNRB, EEF1A1, EHBP1, EHD1, EIF2B2, EIF3M, EIF5A, EIF5B, ELAVL1, EMILIN2, ENG, ENGASE, ENPP6, EPB41L1, EPHA10, EPHA3, ERC1, ESCO2, ESYT3, ETS1, EVC, EVI2A, EXOC3, EXOC3L4, F11, FAP, FAT1, FAT4, FBLN5, FBN2, FBXL6, FBXO24, FBXO41, FCHSD1, FCHSD2, FES, FEZF1, FGD5, FGF14, FGF18, FHOD3, FIGNL2, FLG, FLNC, FLT1, FLT4, FMN2, FMNL1, FNDC1, FNDC11, FOXC1, FOXI2, FOXK2, FOXN3, FOXO1, FREM2, FRK, FRMD4B, FZD2, GABRB3, GABRE, GADD45A, GAK, GALNT9, GART, GAS6, GASK1A, GDF10, GDF7, GDNF, GGNBP2, GGT5, GIGYF2, GLB1L, GLI2, GLRA1, GLS, GLUD2, GNL2, GPAT2, GPBAR1, GPC5, GPR108, GPR12, GPR141, GPR158, GPR161, GPR27, GPRC5D, GPSM1, GRAP, GRHPR, GRIK5, GRIN2B, GRIN3A, GRK4, GRM1, GRM4, GSDMA, GSTCD, GTF2F1, GTF3C5, GTSF1, GUCA1A, H1-2, H1-4, H1-5, H2AC11, H2AC15, H2AC16, H2AC17, H2AC7, H2AC8, H2BC13, H2BC15, H2BC17, H2BC21, H2BC4, H2BC7, H3-7, H3C11, H3C13, H3C2, HAND1, HAND2, HAO2, HARBI1, HASPIN, HAUS8, HBZ, HDHD5, HEATR6, HECA, HERC2, HERC4, HERC6, HGD, HGFAC, HHEX, HIF3A, HLA-A, HLA-C, HMCN1, HMX2, HNRNPD, HNRNPU, HORMAD1, HPS1, HRNR, HS6ST2, HSD17B14, HSPA12B, HSPBP1, HTR5A, HTR7, IDUA, IFIT1, IGF2BP3, IGLL5, IGLON5, IGSF21, IGSF9B, IL10RA, IL26, IL4I1, ILF3, INPP4B, INS-IGF2, INSIG1, INSL3, INSR, INSYN1, INTS1, INTS15, IP6K2, IRF4, IRX2, ISL2, ISLR2, ITGA6, ITGAD, ITGAE, ITGB4, ITGB5, ITIH5, ITM2C, ITPR3, ITPRID1, IZUMO2, JMJD1C, KAT2B, KAZALD1, KCNA1, KCNA3, KCNAB3, KCNH3, KCNH7, KCNT1, KCNV1, KCTD15, KCTD17, KDM2B, KDM4B, KIAA0586, KIAA1217, KIAA1549, KIAA1671, KIF17, KIF1A, KIT, KLF18, KLF2, KLF3, KLHDC7A, KLHL1, KLHL11, KLHL14, KLHL26, KLK2, KMO, KMT2C, KMT2D, KMT2E, KNDC1, KSR2, LAMC3, LARP1, LATS2, LBH, LCE2B, LCE2C, LCN1, LGALSL, LIMCH1, LIMK2, LIPE, LLGL1, LMO7, LMTK1, LOC102724652, LOXL2, LPCAT1, LRAT, LRBA, LRFN3, LRGUK, LRP1, LRP1B, LRP3, LRP5, LRRC18, LRRC30, LRRIQ1, LRRK1, LRRN2, LRRTM3, LRTM3, LUZP2, LVRN, LYLDT1, LZTS1, MAD1L1, MAGI2, MAK, MAMLD1, MAN2B2, MAP1A, MAP3K12, MAPKAP1, MAPKAPK2, MARCHF11, MAST3, MAZ, MED13L, MED16, MED19, MEGF8, MEIOC, MELTF, MEP1B, MGAM2, MINAR1, MKI67, MLH3, MMAA, MMP14, MMP15, MMP16, MMP2, MNX1, MOB2, MOCOS, MPDZ, MRGPRG, MRGPRX1, MRPS7, MSC, MST1R, MTERF3, MTOR, MTUS1, MTUS2, MVK, MYBPC3, MYD88, MYH14, MYH2, MYH3, MYLIP, MYO10, MYO15A, MYO1F, MYO1G, MYO7A, MYO7B, MYO9B, MYOF, MYOZ1, MYOZ2, MYRF, NABP1, NADSYN1, NANOS1, NAT10, NAT16, NAXD, NCAN, NCCRP1, NCOR1, NCOR2, NDN, NDUFA13, NDUFA3, NDUFB7, NEB, NECTIN1, NECTIN2, NELFB, NEUROG1, NFATC4, NFIA, NFIX, NFKBIZ, NID1, NKTR, NKX1-2, NLE1, NLRC5, NLRP11, NLRP12, NLRP2, NLRP6, NLRP7, NMNAT3, NOD2, NOS2, NOX4, NPC1L1, NPIPB15, NPIPB2, NPIPB5, NPR3, NPY4R, NPY4R2, NR4A1, NRXN1, NSMF, NT5DC4, NUAK2, NUDT1, NUDT19, NUP50, NUP62, NUTM2G, NWD1, NXPH4, OBSCN, OCA2, OCIAD2, OGDH, OGDHL, OGFOD3, OLFML2B, OPRD1, OPRL1, OR4D1, OR51A7, OR52D1, OR5B21, OR5H15, OR5M1, OR7E24, OR8B3, OR8D4, OR8U1, OR8U8, OR9G1, OR9G9, ORC1, OSBPL10, OSBPL8, OVCH1, P2RY13, PABPC3, PACSIN2, PAK3, PALM2AKAP2, PANX3, PAPPA, PAX3, PAX5, PAX8, PCDH19, PCDH7, PCDH8, PCDHA1, PCDHA10, PCDHA11, PCDHA12, PCDHA13, PCDHA2, PCDHA3, PCDHA4, PCDHA5, PCDHA6, PCDHA7, PCDHA8, PCDHA9, PCDHAC1, PCDHAC2, PCDHB12, PCDHB13, PCDHB2, PCDHB3, PCDHB5, PCDHGA11, PCDHGA12, PCDHGA3, PCDHGA5, PCDHGB4, PCGF2, PCIF1, PCLO, PCNX2, PCNX3, PCSK7, PCYOX1, PDE4B, PDE4C, PER1, PEX5, PGAM5, PGK1, PGLS, PHC2, PHF2, PHF3, PHF7, PHLDA1, PHYKPL, PI4K2A, PIDD1, PIEZO1, PIGQ, PIK3CG, PILRB, PIM1, PIM2, PITPNM2, PITRM1, PIWIL1, PKHD1, PKHD1L1, PKN3, PKP2, PLB1, PLCB3, PLCB4, PLD2, PLEKHH2, PLK1, PLOD1, PLXNA2, PLXNA3, PLXNB1, PML, PNMA6F, PNPLA7, POFUT2, POGLUT1, POLR2A, POLR3E, POLR3F, POLRMT, POU2AF1, POU4F2, PPP1R13L, PPP1R26, PPP2R2C, PPP2R3A, PPP2R3C, PRDM10, PRDM15, PRDM2, PRDM8, PRICKLE2, PRKCG, PRKD2, PSAP, PSD4, PSG6, PTEN, PTK7, PTPN23, PTPN3, PTPRG, PTX4, PUS1, PWWP2A, PWWP2B, PXDN, QPCTL, QRICH2, RAB11FIP1, RAB33B, RAB40A, RABGAP1L, RAD50, RAI1, RALGDS, RAP1GAP2, RAPGEF6, RASGEF1C, RASGRF1, RASL12, RASSF10, RBBP4, RBBP5, RBM10, RBM15, RBM38, RBMXL3, RBP3, RBSN, RCOR1, RECQL4, RECQL5, RERGL, REXO1, RFESD, RFX6, RGL1, RGPD3, RGS9, RIMBP3, RIMBP3B, RIMBP3C, RIMS1, RIOK2, RIPPLY2, RNF113B, RNF121, RNF130, RNF138, RNF167, RNF39, RNF43, ROBO1, ROBO2, RPL10A, RPL10L, RPTN, RREB1, RRP9, RSAD1, RSPH4A, RSRC1, RTP1, RUBCNL, RUFY2, RUFY3, SACS, SAFB, SAFB2, SAMD9, SAMD9L, SAXO6, SCN2A, SCNN1D, SCUBE1, SDCCAG8, SDR16C5, SDS, SEMA3A, SEMA3C, SEMA5B, SEMA6C, SEMG2, SERPINA4, SERPINB3, SETD1A, SETD1B, SETD5, SEZ6L, SFSWAP, SH3GLB2, SH3RF3, SHC2, SHROOM4, SIDT2, SIGLEC1, SIGLEC6, SINHCAF, SKOR2, SLAMF7, SLC12A5, SLC13A2, SLC20A1, SLC22A1, SLC22A23, SLC25A25, SLC2A1, SLC2A9, SLC33A2, SLC37A1, SLC38A12, SLC38A7, SLC39A5, SLC47A2, SLC4A8, SLC52A3, SLC5A8, SLC6A1, SLC6A13, SLC6A9, SLCO1B3-SLCO1B7, SLCO3A1, SLIT3, SLITRK3, SMG1, SMG7, SMO, SMTN, SMYD4, SNAP91, SNAPC4, SNX4, SOCS1, SOCS6, SORCS1, SORCS2, SOX17, SP1, SPANXN4, SPATA31A6, SPATA31C1, SPDYE1, SPDYE18, SPDYE5, SPECC1, SPEG, SPG7, SPMIP8, SPTBN1, SRCIN1, SRRM2, SSBP4, SSC5D, SSH2, SSTR3, SSTR5, ST6GAL2, STAB2, STAC2, STEAP4, STPG3, STRA6, STRA8, STUB1, STYXL2, SUPT16H, SUSD4, SVIL, SYNPO2L, SYTL3, SYVN1, TACC2, TAF4, TAP1, TAP2, TAPBP, TBC1D4, TBC1D8, TBR1, TBX19, TCF3, TCL1A, TDRD1, TECPR1, TEKT4, TEKTL1, TENM3, TENM4, TET3, TEX13D, TFAP2B, TGFB2, TH, THADA, THAP9, THBD, THEMIS, THSD4, TIGD3, TIMM13, TINAG, TJP2, TLE1, TLN1, TLR1, TM7SF2, TMC4, TMC8, TMEM175, TMEM215, TMEM235, TMEM38A, TMEM61, TMEM63B, TMEM86B, TMSB4X, TNFSF10, TNKS, TNN, TNR, TNS1, TNXB, TOX, TOX2, TP53, TP53BP1, TP53INP2, TPD52L2, TPTE, TRAF5, TRAP1, TREM1, TRPC7, TRPV4, TSHZ3, TSPAN1, TSPAN9, TSPY1, TTBK1, TTC9B, TTYH1, TUBA3E, TUBB6, TXNDC2, TYR, UBAP2, UBC, UBE2QL1, UBE3B, UBE3D, UBE4A, UBTF, UGT1A5, ULBP2, ULK4, UNC13B, UNC45A, UNC5CL, UNC79, UPF1, UPP2, USF3, USP17L2, USP17L4, USP20, USP34, USP43, USP5, UTP20, UXS1, VASH2, VASP, VAT1L, VGLL2, VGLL4, VIPR1, VN1R4, VPS41, VRK3, VWA3B, WDPCP, WDR13, WDR83OS, WDR87, WHRN, WNK2, WNT7A, XAB2, XBP1, XKR3, XKR6, YAP1, YDJC, YPEL4, YTHDC2, ZACN, ZBP1, ZBTB17, ZBTB32, ZBTB38, ZC3H11B, ZC3H12C, ZC3H3, ZDHHC8, ZFP36L1, ZFP36L2, ZFPM1, ZFR2, ZFTRAF1, ZFYVE1, ZFYVE26, ZFYVE28, ZMPSTE24, ZMYND15, ZNHIT2, ZP3, ZSCAN2, ZSCAN23
